Paper: PMC8629756
Gene lists read by software from the paper's tables and supplementary files (Rummagene). Names were converted to human gene symbols, whatever the organism studied; row order is not kept.

Column: 41436_2021_1293_MOESM1_ESM.xlsx-Sheet1-Unnamed_1
Caption: many individuals carried CNVs in each significantly associated gene can be found in Table **S1**  Supplementary Materials
Genes (27): ASXL1 ATM BRCA1 BRCA2 CDKN2A COL4A4 GCK HBB IFT140 JAK2 LDLR MIP MLH1 MSH6 MYBPC3 NF1 PALB2 PKD1 PKD2 PROC SF3B1 SLC22A12 SLC4A1 TET2 TSHR TTN VWF
